Paper: PMC11751112
Gene lists read by software from the paper's tables and supplementary files (Rummagene). Names were converted to human gene symbols, whatever the organism studied; row order is not kept.

Column: 41598_2025_87130_MOESM1_ESM.xlsx-Supplementary_Table_4-Molecule_name
Genes (1237): IER3IP1, IRF5, CEP57, SLC25A46, FECH, DEFA1, PIK3AP1, CXCR3, SERPINA3, RRP1B, TRPV5, ISOC1, IL26, IL6, BHLHE22, CPSF6, TRRAP, PCLO, RANBP6, SLC25A1, THUMPD1, TBC1D4, FGFBP2, GPR183, TMEM123, DHFR, SKIC8, HSPA8, TCF12, OLIG1, SERPINE2, ARG1, GPLD1, CXCL11, PCDH20, MAGEA2, CEP68, IL18, VDR, FLOT2, CAMK4, ZNF362, CD1C, SMPD3, DLGAP4, SOCS1, ENPEP, ESYT1, TRAF2, LEF1, PLEKHA1, PDE4DIP, AP2M1, DNAJA4, PHC3, CEACAM8, FUS, THEMIS, TSLP, KAT6B, MTR, JAZF1, PTX3, SEPTIN11, RAN, CXCL5, BRD2, NUCKS1, CASP8AP2, SURF1, RALGAPA1, ZFP37, NAE1, DCUN1D5, NR1I2, SWAP70, CD69, WDR1, SKP2, NUP88, CD177, RFXAP, CD276, SNX5, PAM, SYT11, RCAN3, NRG1, EDAR, PTCH1, MTERF4, SPP1, SMC1A, CSTF1, KIF13A, CBX6, ICOS, ARRDC4, PRKACB, SIAH2, CALCOCO2, EGR1, SMURF1, GPR18, F5, CXCR4, EED, P2RX1, GATM, AFP, LRPPRC, UTP25, RILP, TREML1, SLC38A5, CLPTM1, HEPH, ARL4C, ACADM, STK39, TMEM263, OPN3, IFIT2, EEF1D, PIKFYVE, FBXO3, ITGA6, BMP6, BLNK, EFR3A, PLEKHF2, RCHY1, RIOK3, DUSP6, S100B, CD44, PLD1, HSPH1, TEFM, GLCCI1, GIMAP4, ANAPC5, RALGPS2, IRAK4, CD40, DDX17, SPI1, ZNF853, ANP32E, MSH6, GMPR, GATA3, GLDC, EIF4A1, BCL2L2, IL4, PLEK2, ABHD5, NFKB2, MBL2, PDE4B, BCL2, FGL2, TGFBR3, ALDH2, DYRK2, PPIL3, RPL9, SMC4, EXOSC8, TBC1D9, SYK, EFHD1, CXCL6, PKN2, IER3, TSPAN4, PBDC1, SPTBN1, CTLA4, SP4, PBX2, KIAA0040, CLEC12A, CMPK1, PHACTR2, SOD1, TMEM267, RSL24D1, C1orf115, SLC5A3, ATF1, SRSF6, RNF138, EFEMP2, UBA6, EGR2, DDI2, TBX1, SP2, FCRLA, TRIP13, CACYBP, PSMD12, KDR, MYL6, TNFRSF10A, EIF3L, YTHDC1, CCDC14, SGCD, TNFSF12, SENP3, KLRF1, S100A8, SATB1, CDC6, HBM, BDP1, STAT2, ADAMTS13, CCR6, CCNC, MCAM, FUCA1, CTTN, PROCR, TERF1, AVPI1, MXD1, SLC19A1, URGCP, CAV1, GLS, ZNF573, CLEC1A, PER1, TRIM21, KIAA1143, TELO2, GPALPP1, CLEC4E, UPF3B, LMAN1, PYROXD1, FOS, TCF4, PSRC1, CSE1L, UBAC2, KRT79, TMEM43, DESI2, HINT1, SYNGR1, CPT1A, NR1D2, SLC7A4, PIGK, GCA, SRPRA, ZER1, TECTA, GOLGA8N, MEX3C, SLC25A36, ITGB3, MALT1, CXCL3, EPM2A, TRNT1, AICDA, PPM1F, HABP2, BPGM, FMNL1, GRN, RBM3, FCRL3, YY1, C5, ASF1A, OR4D2, CYTH2, MPO, DDX3X, INPP4B, EBF1, TNC, MTDH, CD84, TMPO, TEAD1, CCL20, RETN, BTG2, CTRL, DRICH1, DEFA4, ZC3H12D, RSPRY1, KLRC4, CDKN1C, GAS7, FAXDC2, LMO4, SHROOM1, BCL3, C4A, ARFGEF2, TMEM158, CTDP1, FANCE, TEP1, ROS1, TRIM13, PBXIP1, TSHZ1, REEP6, TMPRSS2, SLC39A10, A2M, ICAM1, TLR10, ZBTB44, GPT, P2RY2, SMOX, STAP1, PACSIN1, USP1, PAM16, IL2, REL, DPF1, PIK3C2A, APPL1, FGB, MAN1A1, CMTM5, YPEL2, TNFRSF8, RHOB, MMP8, KRT10, TRMT13, KLK13, SERPINB1, FCRL2, A1BG, ELANE, PVR, KLF10, B4GALT1, ABHD2, CLMN, BIRC3, CXCL16, KIR2DL4, SNX25, COL4A4, NPPB, FCER1A, AQP11, HNRNPL, TAPBP, LPAR1, ITGB1, NFX1, TG, RCOR3, ZNF512B, ITM2A, SEC31B, COPE, NHS, HACD2, PRDX2, ARMH3, SHPRH, SRSF7, PTPN13, IL11, EIF2AK3, SRY, CRP, SEL1L3, PRR19, CD28, METTL16, TLR4, CLU, RALGPS1, SAMSN1, HSPA1A, AGMAT, TENT5C, MUC8, IL38, CD4, GK, IFNGR1, ARPC4, TASOR2, CDC25C, HGSNAT, GOLT1B, IQSEC3, NMT2, TIA1, NOG, PDP1, PSMD6, RPL35, SUB1, DMXL2, PARM1, FXR1, MYL9, BCL11B, ITGB2, TNS1, HLA-DQB1, SPATA22, MEF2C, FGR, ACTN1, TEPSIN, TNFSF15, TF, CCL3L1, ANKH, CD96, E2F2, ARF6, SLC19A2, COL4A3, AHR, RHD, EZR, PON1, EREG, GOLGA8A, TSLIG3B, TCF3, SMARCD3, CD274, EVL, RFX7, ACTB, IL10, ZNF233, ZNF551, CD180, NPY2R, CCR7, NEBL, NBPF1, PCSK5, CCDC157, FCRL5, CCR2, KICS2, SLC7A8, PPP6C, PRNP, FAM3B, ITGB1BP1, HYCC1, HEMGN, STK24, CDK6, GRIA3, NAPA, CCL27, TM9SF3, FAM162A, IRAK3, CAMK2D, DDX49, RPL27A, C21orf91, CD8A, ZNF644, NLRP1, COX11, CCT6A, AK4, MLF1, FUBP1, SMC2, NOD2, IFI27, ZRANB2, EGLN1, H6PD, CDC42EP2, SUN1, SMIM15, DOP1B, DAB2, LATS2, STX3, HNMT, FLOT1, ADI1, S1PR1, IL17RB, SREK1, ATG5, ROCK2, SCNN1D, IL20, TNRC18, ATR, YES1, C1orf94, PRRT1, CA4, ADA, NPEPL1, ABHD16A, CMC1, CXXC5, CCL16, FPR1, NEDD4L, EGF, TPSAB1, PRKCQ, TMOD1, DAZAP2, IL27RA, TSNAX, SH2D1B, LAMC1, CD86, CYBA, C19orf33, NDST1, DNAJC6, MYL4, PSMB2, KLC3, SMIM3, SH3YL1, C2, PABIR3, HBQ1, ZNF121, PHTF2, SNX27, CD47, AKIRIN2, BUB1, MBNL1, ANKRD13D, TNFRSF17, SELP, HSP90AA1, GYPB, SH3BP2, S100A10, FFAR2, C6orf120, HOOK3, MIB2, SH3BP1, PACRGL, NAA35, MBD6, TMEM259, DLG1, CD63, POU2AF1, CST3, TTR, HIPK1, CCN2, AKR1C3, IL31, CMBL, CREBL2, ZBTB21, TTN, NF2, CIRBP, PRXL2A, EIF1AX, CXCL13, UCHL1, FYRD1, CD59, IFNA1, STYXL1, CALM1, STK26, TMEM14C, CD72, CX3CR1, HMG20A, PPM1K, IRAK1, METAP2, HSD11B1, ITGB5, CLEC7A, RNF183, UTRN, CYBB, PF4V1, PLXND1, BAG4, UGGT2, AFF3, KIF9, NAV1, DDX6, SNRNP70, XK, AGT, TINF2, PRKD3, ARRDC3, PLEKHA3, VMA21, KIT, CD74, MASP1, IGFLR1, TRD, ITGA4, TMUB2, CYTL1, ITGA11, PFKFB3, NIBAN3, MARCKS, CREB1, BHLHE41, ALOX5, ARF4, MIF, RPS24, HNRNPM, PRP4K, TXN, HSPA4, QDPR, MIMS2, BEX2, GPR146, ALPK1, HEATR1, PDE4D, SKIC3, TLR2, RB1, GIMAP1, CHI3L1, ZNF281, CIB4, FGD2, PPP1CB, FOSL2, CUL5, S100A12, UAP1, RAP1GAP, KIR3DL1, OSBPL8, CXCL2, CXCL9, ARHGEF40, HEG1, ULK1, DAAM2, SPPL2B, CADM1, AASDHPPT, IL21, HIBCH, GNAI2, PAX5, VPREB3, ADIPOQ, ITGA2B, ST6GALNAC4, HLA-DRB1, PPM1N, DOK3, DNAJB9, TNFRSF13C, UBE2Q2, ZBTB38, IL17A, OSBPL10, DOCK10, NT5DC1, SLC2A3, MRO, HOMER3, KDM2B, C3, SLCO2A1, ANKRD22, LRRN3, BCL2L11, NCR1, PC, INPP4A, ECHDC3, SLFN5, AKAP9, AGPAT5, UPF3A, SESN3, NASP, FCMR, TUBB1, OPA1, ATXN7L1, AMOT, ESYT2, WASF3, CLOCK, SELL, TENT4B, FAM3C, NAA15, LGALS2, ALDH6A1, MRPS5, SPATA7, ALG13, POLR1F, NAP1L1, RPL37A, MIB1, TIAM1, EBAG9, CPLX1, SRPK2, IL5, MAF, HNRNPH1, SEH1L, CEP78, TTC39C, SERTAD2, HMGB1, NOLC1, CSRP3, CFAP97, NKX2-1, NPPA, YME1L1, VANGL1, CD14, UBE3A, JMY, CHEK1, SRRM2, ZMYND11, THEM4, TLK1, TLR1, CD3E, RNF125, SOCS6, BUB3, BAAT, BCL11A, OR10A3, DCK, EOMES, MAPK9, TFAM, H3-3A, ALOX12, ATP2B1, ERAP1, CA2, VPS13C, GZMK, PLSCR1, STMN1, BCOR, ANG, IL1R2, IL1B, NLRP3, HECTD1, SOD2, MTPAP, PRKCA, ENTR1, GAB2, KIF16B, MEST, RAPH1, ATMIN, AIF1, CD160, HLA-DQA2, SNRPA1, SMAD5, TPM1, MSI2, PTPN12, CCR10, FBXO9, CNP, TMEM170B, PRAMEF12, BACH2, TCERG1, FLT4, SLC4A1, ISCA1, RAB28, ICE1, STAT3, TMEM237, RCBTB1, TPD52, ZNF652, PURA, NUP160, LIMA1, AGER, TRHR, TRIM10, RPS7, DHRS9, NOL3, HSPB1, BCL2L1, RNF213, SMAD1, NPIPB15, ZNF664, ITSN1, SOCS3, RPL31, FAM76B, GIN1, PDPN, PEBP1, STAT1, ARHGDIA, IL13, TWF1, SH2D1A, SRSF10, ATRX, GLRX5, FILIP1, TDRD9, SCLT1, GSTM3, CD46, TLR8, ARMC1, DR1, WASF2, PRDX4, LLGL1, ELP1, SLC26A8, SPNS1, UFL1, QKI, MCL1, SLC22A24, ERBB4, ZNF668, STT3B, CTDSPL, AQP3, DNAJC24, DCN, DNAAF9, STYX, PPP4R3B, APOE, TCL1A, ATG10, GLUL, HGH1, SH2B3, HNRNPA0, ATF3, MDFIC, PHACTR4, ZNF540, RLIG1, PPP1R2, EWSR1, LYRM7, TBX21, GM2A, CMTR2, SUCLG2, PMP22, TRIM73, TNFAIP3, NCOA5, APC, BRI3BP, CRY1, GRB10, ACLY, DHX9, TRIM58, CTSB, SSX2IP, ARF3, KLF12, MSMO1, DCAF16, AREG, MYL5, PPP2R5E, LSM14B, THOC2, RASGRP1, TTLL2, MKI67, CCL11, SLC14A1, ETNK1, COA1, TRIB2, RUNDC3A, NFATC2, TRANK1, ARL14EP, NFKBIA, IL22, SNRPD2, PEX10, EXOC3, NUDT21, OSBP2, ATF2, BBOF1, CLEC6A, CA1, FKBP8, PDXDC1, RBM6, FSTL1, PCSK9, ZNF391, NPRL3, IRF6, FBXO28, SLC39A8, CCDC50, GJB6, DFFA, DGKA, IRF4, TNFRSF1A, TRIM69, KIR2DS4, EID2, FMN1, AMH, IGH, JUND, LRATD2, G3BP1, XYLB, LCN2, TMEM63B, CD55, PFN1, ASCL1, USP14, ACTR2, ZCCHC7, HLA-G, RAB35, AIF1L, ANKRD9, RAP2A, NDFIP2, PDE6B, FOLR1, CACNA1A, NELL2, LYVE1, ARB2A, RAPGEF6, PTCD1, TLR3, TSLIG3A, PGK1, STRBP, LSAMP, IL2RB, HMOX1, MBP, ZBTB33, PID1, SPACA7, PANK3, UFM1, GLOD4, HSPA6, SCUBE1, CREM, TRAF5, NUP54, LRG1, DENND4C, SMARCA5, PLPP5, ZCRB1, RSPH1, HCLS1, SBNO2, THBS1, HOPX, CRISPLD2, ARL5B, GNAL, ZNF395, RORA, AMIGO2, TREM1, SRGAP2C, BANK1, CCND2, RBM48, LARP4B, ARMCX4, GYPA, PRSS33, TASOR, ATAD1, TSHZ3, QSER1, MS4A14, ALAS2, ORM1, TPM3, TOX, CD6, SERPINB9, WRAP73, CACNA2D3, KREMEN1, IRF8, CDH26, ANKRD35, ASNS, SEC62, GFM1, DRC8, C1QBP, ZFP36L2, ATRN, FXYD5, ANGPT1, ITGB6, ZBTB11, SLC47A1, CD79B, NAP1L3, ST14, BEGAIN, SIN3B, SIRPB1, RBM15, HNRNPU, TSC22D2, H1-0, FBP1, CXCR5, C1QA, PGGHG, UBA2, SLC6A8, SELENBP1, IL7, RPL38, HACD3, IL15, PCGF3, MGMT, KLF1, ACKR1, CD5, PNN, SLC26A2, NKTR, MS4A1, AQP9, VIP, TOP1, YOD1, FKBP5, DEFA1B, LTBP2, VWCE, TAB2, HBD, TAT, LRRC40, CPEB4, HLA-DPA1, CCRL2, IRS2, BTLA, IL37, SPIN1, TAF13, RPS10, CCR3, HMGN5, CAT, HHEX, RNF6, TRPM2, CRIP1, KCNJ3, MYBL1, AGL, RABEP2, FLT1, RRAS2, CHD9, IDS, C9, PTCRA, KCNN4, F13A1, RIOX2, APOA2, ZNF697, USP36, TAPT1, TRMT10A, SLC16A7, SOS2, KRR1, GPATCH2L, PRRX1, SIGLEC5, PHC2, CSF1R, SNCA, TFF2, HLA-DOB, PRRC1, TRAM1, CCR1, GREM2, ALCAM, JCHAIN, GNLY, SIKE1, FN1, FCGR2B, CX3CL1, AHSP, SLC38A1, TLN1, TNFRSF10B, GPX3, PIK3R1, LRP12, FGA, AGPAT4, ABCD3, PRR22, SOX7, SCO2, ENTPD5, CLC, MTO1, DDHD2, TFPI, NDUFA5, RAB30, HSPA5, NEK7, TNFAIP6, RABGAP1L, CCNE2, TAL1, CEBPB, CDK9, CRACR2A, IL12B, KISS1R, IL27, ANK1, IGF2BP2, DTX3, CEACAM6, MAP4K5, KLRD1, POU6F1, CD40LG, APLP2, XCL1, TMEM106B, CPB2, H2AZ2, BAX, DUSP2, ELK4, TCN1, AKAP11, CCNJL, RAPGEF3, MMP9, PTPRE, KCNIP4, TRIM5, GADD45A, CCR5, IL17F, CDH5, UHMK1, BAG2, IL9, ACRBP, KNDC1, ZBTB1, MAN1C1, BRSK1, RNASE3

Column: 41598_2025_87130_MOESM1_ESM.xlsx-Supplementary_Table_5-Molecule_name
Genes (1323): MAP4K3, ABHD13, SELPLG, TLNRD1, JUN, U2SURP, ABTB1, PIK3C2A, TCF4, PHACTR2, CCNG2, IL5, LAMP1, SFI1, MAFB, ELOC, LARP7, PRRC2C, TM9SF1, CDK10, HBP1, ACSL4, RNPC3, CD300LB, KAT6A, TLR1, SCOC, YPEL2, BTG3, NBN, TOX4, XAF1, OAF, SUMO1, DMWD, SPSB2, BCLAF1, HPCAL1, RABGAP1L, MTRR, GOLPH3L, MRPL35, NIPBL, PNO1, MFNG, SPAG9, ALDH1A1, TNRC6B, PAQR8, ICOSLG, EZH1, ZMYM5, ARSB, SMAD5, RIPK2, MAP3K8, MME, MANSC1, NR1D2, SCML2, PLD3, VAMP3, EIF1, RUNDC1, NDEL1, PHF13, NRAS, PLPP6, TLR8, AASDHPPT, GALR3, S100A10, SURF4, ETV6, MOB1A, ACTB, DDA1, KLRD1, NFYC, STX16, LSM14B, TNFSF14, TET2, ZBTB43, ETF1, ARRDC3, DDX3X, CCDC12, PHF21A, SON, CRTAP, NUP62, MEFV, NCEH1, NID1, TMEFF2, LONP2, WNT6, GANAB, SUB1, NASP, CD63, NUP214, TRIR, UPF1, SPATA2L, IGL, COPZ1, GATAD2B, BDP1, IFIT3, PGGHG, PSMF1, ARHGAP25, BIN1, VWA5A, EGR2, RHOD, DYNC1LI2, TMED2, PTPRE, FBXO45, PSMB2, ZBTB38, CCDC88A, PAK2, SAMD4A, TIA1, CACNA1G, NFYA, SGPP1, ARMC8, EFCAB14, GOLM2, DHRS7, SLC25A32, CDC5L, ANKRD13D, CARS1, PAX8, TNFSF13, TSHZ3, MAP7D3, AKIRIN2, EAF1, GNAO1, GNAQ, SETD9, RASSF4, SH3BP5L, SMOX, ST13, CDK5RAP2, PANX2, USP49, LCE1E, NDUFA5, TRMT6, MIDEAS, CLMN, IL4, POLDIP3, CRCP, FBXO9, BBS4, SINHCAF, FBXW7, SNAP23, FKBP15, NIN, EIF4E3, VDR, CTSS, LUZP1, NKTR, DUSP1, ARFIP1, NEK3, ELOA, BIN3, CEBPB, CCNI, SPN, CD74, CUL4B, AP1M1, MROH1, NFKBID, GIMAP2, PGBD2, RNF113A, THEM4, GRK6, MRPL58, ZNF672, COL5A1, B3GNT5, ERCC4, CMKLR1, TAGAP, PDS5A, BRD10, STYX, TIGD3, TMEM11, OTUD6B, SLC34A3, COIL, MAFF, RASGEF1B, MAF1, RNF130, TCAF1, QKI, TCAIM, TANK, PWWP2A, ARGLU1, NCAM1, TRIM56, SREK1, IFIT5, STK17B, SRRM2, FYRD1, CD83, FAR1, ERLIN1, HIC2, MLLT10, SAMD9L, GAS7, ZNF445, UBN1, SIGMAR1, SGMS2, PLEKHA8, CFL1, DAPP1, SLC43A2, RAC1, IRAK2, CYB5D1, ARL17A, CCDC13, COMMD10, DUSP2, MPP7, HPS3, LCK, AICDA, ETNK1, CLCN5, CARHSP1, SLC22A25, SLC16A7, TNFSF10, RAB7A, CYBB, MAPRE1, MEGF6, GOLGA1, TMEM140, CDV3, TMED7, SPG7, MED17, ADAMTSL4, GABARAPL1, MYO19, DAAM1, TLR2, FUBP3, WTAP, RNF213, NLK, ETS1, PRKAB2, SFPQ, CBX4, SPRN, LY75, KMO, BAX, CD19, RORA, C3, CAPZB, CLIP1, MAPK1IP1L, ARF4, MDFIC, SEMA4D, FPR2, BCL2L11, FOLR1, ACVR1B, SRGAP2, MMP9, PRF1, PTGS2, SP100, THUMPD3, MBNL1, CCDC88C, CD86, CEP152, RHOA, KMT2C, ZNF862, TLE4, ZNF548, KLK3, ALPK1, ILF3, PTBP1, TGIF2, CBX5, TRIM21, AURKA, STAT1, GCNT1, CLEC7A, PPAT, OSM, RIGI, IGF2BP3, THBS1, HACD2, CD34, TFPI, TPPP3, TRPS1, EIF1AX, CEP20, PLIN1, MRC1, SELL, ASTE1, KCTD5, SCAF4, WDR36, FAM78A, PCM1, SOAT1, PHF20L1, IGFBP7, HECTD1, NCOA3, P4HB, NDUFS1, IFIT2, RAP1GDS1, LPP, ARRDC4, MAP1LC3B, IER5L, PCIF1, VCAN, AP3B1, UBAC2, KLRC2, DSC2, GGA3, DKC1, NAPA, ZMYND19, CALU, DPF2, GCFC2, TP53INP2, TRIM35, OGFRL1, EIF4E, PARVG, WWP2, ADIPOQ, PPM1B, PARP9, SETD2, CSF1R, TLR4, SF1, EID2B, LUC7L, KYAT3, CCR1, CEACAM8, SDE2, TMEM131L, PRDM1, CLPTM1, KNOP1, IL27, AIM2, CARD8, GABBR1, CEBPD, SF3B1, CEP350, FLOT1, PPP1R15A, SLC35A3, CSF3R, YWHAZ, DNAJC11, ATP11A, LSG1, MBOAT7, SLC9A9, CCDC186, LMO4, EVL, DNMT3A, ERICH1, ERC1, SOCS3, OLFM1, ZMAT3, YLPM1, MT-CO1, HIPK3, FYN, MYO1C, FYB1, ZNF609, MRPL42, TULP4, MAP4K4, PIGA, GFM1, FCHO2, ZSCAN2, PLD1, ZBTB40, CLCN3, KLF3, POLH, IRF4, H1-2, MYO1G, SGO2, TFDP1, SERPINB8, SAMD4B, ITPRIPL2, PMAIP1, GOPC, EEFSEC, PPP1CB, RASSF5, KRR1, CLOCK, MPHOSPH8, TMEM107, MTMR6, ZNF419, CD8A, CEP290, SLC11A1, SMC3, VIRMA, STRAP, SLC25A33, BBLN, SLX4IP, PLCD3, SAMSN1, UCP2, GPATCH2, ZNF552, FOSL2, BZW1, SYNCRIP, GLUL, HNRNPC, HBB, TMEM88, ATP10A, ZNF785, RSPH3, ZBTB10, NHERF1, C5orf24, NECAP1, CNTLN, AHR, CDKN1A, FOSL1, ACTR2, INO80B, DCAF16, TRPV2, SLC25A43, LRRC23, DNAJB6, MAT2A, TRMT1L, LRRFIP1, BATF2, ARHGDIA, DSTN, ZNF747, YWHAQ, PARP12, UBAP2L, CLEC4E, ALDOA, PER3, GNA13, TNFRSF10B, ITPR1, FZD2, GTPBP3, KATNBL1, ZNF148, SOD1, GSTM2, N4BP2, NUSAP1, MBTPS1, RLIM, GBP3, RBM7, ITGB2, ZNF93, PACSIN2, SLFN5, ERAP1, DHX36, G6PC3, DDX24, ORC2, ZC3H7A, PRKCH, NIPSNAP3A, IKZF5, HSPA13, CNOT4, EXOC3L2, RTP4, IL6, PDE4B, STOML1, GRK5, PSME3, DCAF11, SYK, RBBP6, LYPLA1, INKA2, SAMHD1, IL2, SF3B4, GPD2, TIGD7, GLRX3, ALOX5, CBX3, ETS2, RHBDD2, DNAJC17, RIT1, TNFRSF1A, GOLIM4, EP400, SEPTIN9, MRPS5, PTP4A1, TSC22D3, ATF3, CXorf38, CD209, RUFY3, TAOK1, CGAS, ARHGAP5, GSDMD, CD274, ABCC5, LIN52, DEGS1, EYA3, NUB1, PIGQ, ADORA2A, PAIP1, EID1, TMEM120B, OSBPL8, NFIC, CD40LG, TBC1D24, CIRBP, GMPR, ZBP1, THAP2, TRIM28, CTNNA1, YEATS2, BCL7B, PLXNB1, PIGT, GET3, CSAD, SNIP1, MCL1, ING3, RANGAP1, PILRB, TAB2, KCTD20, ANKRD17, FNDC3A, TAF15, IL22, FAM131A, ANKRD36B, DIS3L2, LCOR, CD4, ACTA2, PITPNC1, KLHL15, IFIH1, PPM1F, MIS18BP1, FBXL15, CCR6, MGA, BHLHE40, FCGR3A, TTC3, IL13, UFM1, NOD2, TRIM14, USP47, RIF1, RSRC1, HNRNPM, NXPE3, MBTD1, WDR1, MPZL1, SLC2A3, KDM1A, STX7, PM20D2, FKBP5, ZNF641, INSR, CLN8, SLC8A1, MPHOSPH10, SPEN, MTNAP1, ARHGDIB, ZNF843, CSNK2A2, SHC1, PTPRO, MAPK7, PSMD6, LRRC37A2, CDC42EP2, CHFR, JUND, IGSF6, SMC5, ZNF426, PRKAR1A, AZI2, ZCCHC2, ANKRD11, SLPI, SMIM7, TBC1D5, KDM1B, CACNG4, ITGA4, MICAL1, ARF6, WWP1, FGD4, GBP5, CEP57, NLRP3, ATG16L2, PARP2, EMP3, BTG1, MEGF9, SOCS6, PRICKLE1, CCNP, GRK2, NR2C2, RAB12, SLC2A6, HSPBP1, RPS6KA3, GPATCH1, CYTIP, NGLY1, EEF1A1, BTN2A2, USP5, TLN1, RAC2, PLAUR, UQCC1, SLC19A2, CAT, IL17RC, KCNA3, DNASE1, CYSLTR1, OSBPL5, PHF3, CCR5, HPS1, RAB1A, SRSF4, GAPVD1, TOP1, UTS2R, STX11, NAB2, NONO, SRSF1, TPM3, MUC8, SMARCA2, KIAA0319L, EHBP1L1, GM2A, LYRM2, ADAM10, MEX3C, GPR155, HNRNPUL1, CSNK1A1, THOC2, UGCG, NUMB, SNTB2, PHLDA2, DRC8, TSLP, CXCR2, TAGLN2, PTGIR, PIK3R5, SIRT3, TMPO, NAALADL2, IL1B, NFAT5, CPZ, CEPT1, VPS50, CREM, RAB8B, SDCCAG8, BICD2, ALDH8A1, SZRD1, CBFB, ITGB1, CACNA1A, ZXDC, NRP1, DOCK8, FHAD1, FANCL, CSGALNACT2, AASDH, SART3, ARID1B, UAP1L1, THRAP3, DNAJC21, SRGAP2C, ZNF22, CD44, C1D, IL23A, LIAS, NSUN5, HSDL2, CCDC18, TRAPPC13, INSIG1, OCIAD1, GTPBP4, ATP6V0C, EREG, SS18, H1-10, MPV17L, SRSF2, CHRAC1, FOXN3, AKIRIN1, RASGRP4, LTAP1, LPAR1, EHD4, PRKACB, NEXN, TMEM33, ZNF800, AKAP13, EVI5, IFI16, ZFP91, RBM3, APH1A, CDC42, WDFY1, ZNF587, GLS, ISG15, TCF25, KLHL28, RPL37A, NAAA, ANKRD13C, CALHM6, ARHGEF10, NSUN6, CYB5R3, VCPKMT, ADCY7, CD14, UBXN4, EIF4G1, KCNJ2, RBM43, TUBB2A, KRI1, PPP1R15B, S100A12, WASL, NOL3, BCL11A, DDX6, BTG2, PNISR, C6orf62, ZNF436, MED23, IL18, CBR4, RRM1, SCAF11, SLF2, ZNF638, MAPK6, PKP4, ISG20, IL38, TRIB1, UBE3B, CPEB4, HAVCR2, PADI4, COA6, SWSAP1, YTHDC2, CD79B, IL10, AKAP10, R3HDM4, EHD1, RBPJ, PROM2, ZC3H14, CD99, FAM222B, SEC14L1, ATXN3, NEK6, ADISSP, TEFM, HSP90B1, CPED1, CEP19, AP3S2, KLK4, PURB, LILRB2, GMFB, GKAP1, PIGM, RGS3, COPA, SLCO3A1, RAP2C, UBFD1, HSP90AB1, YIPF5, UTP3, BMPR2, ATP13A3, CNIH4, SMARCC1, RPL10L, PRNP, ZNF786, RAB2A, ILK, IL2RG, BRWD3, SLC7A8, MAN2A1, CCR7, CSNK1G1, IFITM3, NFIL3, CCR2, SLAIN2, IKZF1, RC3H2, CYRIB, IRAK3, EGF, CLDN19, CAPRIN1, MAP2K2, KBTBD2, RPS21, CSRNP1, BCL2, APPBP2, TNFSF8, CD3E, NR4A2, LILRA6, IVNS1ABP, LSM12, RBM25, SRSF7, PRR14L, EXOSC3, EIF5A, DAZAP2, FLVCR2, AIF1, RBM8A, KDM6B, SYPL1, DNAJB9, KRAS, SLC46A2, INTS7, DOCK11, WASF2, WNK1, PTPN22, SERPINB2, ZNF281, DACH1, ELF1, SFTPB, RGCC, PLK3, ZFR, ARFGEF1, ACBD5, TLR5, CXCL9, PDLIM5, PFN1, ELL2, EEF1D, GBP4, ATP2B1, ELK1, SEL1L, RNF126, LYST, FGD2, DNAJC10, N4BP2L2, GIMAP1, CTSD, ZNF236, FIGNL1, VSIG4, RARA, LLGL1, NDE1, FKBP1A, OAS2, SETD5, CUL5, BLTP2, NMD3, RPL37, RTL6, USP28, ARHGAP18, AIMP2, MLF2, PIGW, PGRMC1, TM2D3, ABHD12, CALCOCO1, CLEC12B, CDC50A, ADO, EPOR, SELENON, SMG1, G3BP1, ROS1, C5AR1, GPATCH8, TRMT13, ORMDL1, PACS2, MFSD8, THAP6, AP3D1, RAB14, CLEC5A, RP2, NR4A1, KMT2A, TMCO6, CD27, SERPINB6, CD69, CHD4, IFITM1, SLC43A3, RSF1, PRELID3B, SEC23A, JAK1, ZNF37A, FRAT1, PIK3CB, CDKN2B, TGFBR2, REST, EML4, PRKAR2B, CD300LG, ARPC5L, NUDCD2, TMEM245, ATG13, LMNA, MTHFR, EXOSC6, RNFT1, CCAR1, FBXL18, NOP56, MAP4, METRN, RIOK3, KLRK1, FAM76B, ITSN2, MPHOSPH6, CHD9, OGFR, TMEM185B, PIDD1, ARID1A, GNL3L, ANP32E, TAF5, DNAH3, TAGLN, TTC9C, KCNQ1, FCGR1A, CCPG1, STARD4, MCTP1, TSPYL5, MED31, DUSP3, FOS, ARL4C, IRF7, DDX17, MIB1, PRPF6, HSPH1, IL13RA1, RAB9A, STK4, RNF11, AP2M1, XBP1, TLR6, CD28, SPOPL, NAA50, LDLR, RFX7, KLRC1, ADAM9, IREB2, TLR3, ZC3H12A, MS4A7, CACNG6, ZNF703, PNPLA2, EPG5, MED30, LSM5, LRRC43, RAB24, MAP3K3, ATF5, UBN2, PLEC, NUDT7, DCAF7, PRKAB1, SH2B2, TFAM, EIF4G3, ZEB2, GPR183, KLF5, CD84, ILRUN, TRPV3, CEP295, SRP72, API5, PARP14, PPP4R3B, BAIAP2, HBEGF, USO1, LINGO3, CBL, PPIF, BOLA1, PPFIA1, ARF3, ECPAS, SOS1, PTAR1, UBE2D4, SUCLG2, SERBP1, C2orf69, FAXDC2, TMTC3, CAPNS1, SNRNP48, SPI1, USF1, AZIN1, SEC24D, KLHL24, PPM1A, PSEN1, ZNF277, TINAGL1, ANKZF1, CDC27, NAP1L5, PPIG, TUBB3, FLNA, VAPA, SMAD7, KBTBD8, LDAF1, PSRC1, E2F4, YTHDC1, ARIH2, TBX21, PTPRC, TNFRSF10C, FKBP9, ST6GALNAC4, ALG13, UFL1, EPRS1, TF, MYLIP, AHNAK, ARHGAP1, SOS2, ANKRD12, KLF9, ABCD3, CYLD, TRIM4, ELMO2, CYTH1, PRDM2, LARP1, CYP51A1, SEPTIN11, ZNF43, SPDEF, PICALM, COQ10B, ATRX, TSPAN31, ACBD3, ZFP36L2, SLC35F6, EGR3, RASEF, CDC14A, CXCR4, LIMS1, NUCKS1, ASAP1, ARF1, AGPS, VPS35, NR1H2, LENG1, SYAP1, SLC25A36, LARP1B, ZNF500, HIPK2, FSAF1, HDAC9, PPP1R10, EPSTI1, FUBP1, SLC26A6, IQGAP1, CSRNP2, EZR, IL9, BABAM2, CST4, TAMALIN, CXCR3, IWS1, IRF8, GON4L, KRCC1, YRDC, YTHDF3, ICAM1, RBM27, H1-4, PEA15, SP140, ATAD2, SHROOM1, IGF2R, DLGAP4, FRAT2, EFNA4, USP16, NADK, ARB2A, CNOT7, SLC26A2, MAP4K5, E4F1, RBL2, ARID4B, UBLCP1, GAMT, PGS1, DYNC1H1, PPP2R1A, UNK, GIMAP5, ADORA3, LTN1, IRF1, HSPA6, RNF138, TWF1, ADAM15, OAS1, ATP6V0E1, MCRS1, HNRNPDL, BAZ1B, YIPF7, SAE1, NUP160, HFE, TOB1, MVK, LUC7L3, SKIC3, AGFG1, RXRB, MAPKAPK2, BEST1, TMTC2, KLF7, MRPL46, LRP10, PGK1, RMI1, SDC4, GPR132, GXYLT1, S1PR3, PEX19, ELANE, CD163, IL17A, IPO5, CD5
